Paper: PMC13573496
Source: Rummagene, which extracts columns of genes from supplementary tables. Genes are given as human symbols even where the study used another organism, and not in the table's order.

Column: 12931_2026_3794_MOESM2_ESM.pdf-1-caspase-1
Genes (8): FTH1, CASP3, GAPDH, CASP8, GPX4, SLC40A1, ACSL4, BCL2
